Paper: PMC12655758
Gene lists read by software from the paper's tables and supplementary files (Rummagene). Names were converted to human gene symbols, whatever the organism studied; row order is not kept.

Column: molecules-30-04370.nxml-Table_5-Common_Name
Genes (23): ACE ANPEP BACE1 BACE2 CAPN1 CASP1 CPB1 DNPEP DPEP1 DPP4 DPP8 DPP9 FAP LAP3 LTA4H METAP2 MME MMP2 PEPD PREP REN RNPEP XPNPEP2

Column: molecules-30-04370.nxml-Table_6-Common_Name
Genes (10): CASP3 CASP7 CTSG CTSL CTSV F10 FAP MMP13 PREP PSEN2
